Paper: PMC9861702
Source: Rummagene, which extracts columns of genes from supplementary tables. Genes are given as human symbols even where the study used another organism, and not in the table's order.

Column: molecules-28-00844.nxml--HT29
Caption: as the key genes in the different cell lines. The results are shown in **Table 3**  The top 10 key genes in four cancer cell linesBZW2TESK1PAF1CD97RAB21STX4FIS1GDPD5ZNF274TSKU
Genes (10): GATA2, STX4, TUBB6, SRC, HEBP1, WFS1, PCMT1, KIT, TSKU, CCNH

Column: molecules-28-00844.nxml--MCF7
Caption: as the key genes in the different cell lines. The results are shown in **Table 3**  The top 10 key genes in four cancer cell linesBZW2TESK1PAF1CD97RAB21STX4FIS1GDPD5ZNF274TSKU
Genes (10): DDX42, TSKU, SPDEF, TBX2, RAD51C, IGF1R, STX4, PHKG2, PPP2R5E, PGM1

Column: molecules-28-00844.nxml--A549
Caption: as the key genes in the different cell lines. The results are shown in **Table 3**  The top 10 key genes in four cancer cell linesBZW2TESK1PAF1CD97RAB21STX4FIS1GDPD5ZNF274TSKU
Genes (10): IGF1R, TSKU, PTGS2, NCOA3, SRC, CCDC85B, WDTC1, TSPAN14, SKIC2, DNAJC15

Column: molecules-28-00844.nxml--SK-OV-3
Caption: as the key genes in the different cell lines. The results are shown in **Table 3**  The top 10 key genes in four cancer cell linesBZW2TESK1PAF1CD97RAB21STX4FIS1GDPD5ZNF274TSKU
Genes (9): RAB21, BZW2, TSKU, TESK1, PAF1, FIS1, GDPD5, ZNF274, STX4
